Paper: PMC11041983
Source: Rummagene, which extracts columns of genes from supplementary tables. Genes are given as human symbols even where the study used another organism, and not in the table's order.

Column: jir-17-2383.nxml-Table_2-Gene
Genes (6): CDKN1A, CHAC1, GAPDH, GCH1, NOX4, SMAD7
